Paper: PMC8226500
Source: Rummagene, which extracts columns of genes from supplementary tables. Genes are given as human symbols even where the study used another organism, and not in the table's order.

Column: jpm-11-00475.nxml--Genes_in_LD_Region
Genes (9): ABO, DNAH5, DPP9, FOXP4, HLA-G, IFNAR2, LZTFL1, SCN1A, TMEM65
